Paper: PMC13559221
Source: Rummagene, which extracts columns of genes from supplementary tables. Genes are given as human symbols even where the study used another organism, and not in the table's order.

Column: v1.xml-Table_2-Knowledge_item
Genes (5): KRT3, KRT7, KRT4, KRT5, KRT1
